Gene lists read by software from the paper's tables and supplementary files (Rummagene). Names were converted to human gene symbols, whatever the organism studied; row order is not kept.

Genes (164): GLIS2 KANK1 NPHS2 NUP93 GATA3 AGTR1 THBD SIX1 PKHD1 PLCE1 FGF8 GAPVD1 SCAF1 PODXL GANAB SCARB2 MDM2 RHOA DZIP1L ARHGDIA WNT4 EYA1 INF2 CFHR5 COQ6 SLC37A4 UPK3A SIX2 LAMB2 CFHR3 COL4A6 CD46 DNAJB11 WDR4 COL4A5 AVIL AGTR2 ZMPSTE24 MYO1E TMEM67 EPB41L5 ITSN1 HNF1B DACT1 COL4A3 ARHGAP24 CFHR4 ROBO2 DGKE CLCN5 NPHP4 IQCB1 MKKS CFB WDR19 TRPC3 COQ8B NUP205 CEP83 PKD2 PDSS2 SMARCAL1 LY9 SALL1 KAT2B SIX5 DLC1 ARHGEF18 ZNF423 LRP5 ITGA8 HNF1A NUP133 CFH MYH9 NPHS1 FREM1 G6PC1 NEU1 XPO5 OSGEP CFI KIRREL1 COQ2 LMX1B WT1 RET APOL1 LMNA NOS1AP MAGI2 ANLN CD151 TTC21B WDR73 ANKFY1 KANK4 CD2AP FGF20 PAX2 GLA CEP290 NPHP1 FOXC1 TBC1D8B RAC1 TBX18 PMM2 NUP160 GREB1 DAAM2 TRPC6 SYNPO ITGB1 NFKB2 ITSN2 GON7 SGPL1 MUC1 BMP4 DSTYK EMP2 NPHP3 PKD1 LAGE3 FN1 CDK20 FAT1 LAMA5 FREM2 UMOD TP53RK COL4A4 ANKS6 FRAS1 FOXI1 KANK2 CDC42 GDNF REN CRB2 ITGA3 PTPRO NUP107 CFHR1 NUP85 C3 TPRKB TRIM8 CDC5L CHD1L FBXW7 TNS2 MAFB CUBN NEK8 ACTN4 FAN1 SETD2 ITGB4 INVS YRDC GRIP1 CTNS
Column: Table_1.XLSX-List1-Supplementary_Table_1_List_of_genes_analysed_in_the_study
Caption: disease, including those currently listed in Online Inheritance in Man™ (OMIM.org) related to NS/FSGS (**Supplementary Table 1**)  Click here for additional data file

Paper: PMC10759319
